Gene lists read by software from the paper's tables and supplementary files (Rummagene). Names were converted to human gene symbols, whatever the organism studied; row order is not kept.

Genes (77): C1QB, BCL11B, ICAM1, SLC38A1, MYO5B, PDGFRA, CTNNA3, MYH11, CDK1, ARGLU1, PTPRC, VWF, BASP1, TPM2, PTGDS, RNF220, SOX5, CADM1, FLT1, FOLH1, SLC1A2, CNN1, PTPRG, SFN, TNS3, MED8, BCAS1, PRKD1, HOMER3, PREX2, GAP43, ANO3, COCH, ITGA1, ELAPOR1, ELFN1, ANXA1, EPHB1, RAB3B, CD44, CAPG, AQP4, F13A1, ITGB8, SYT6, CD38, CPNE4, PIP5K1B, CBLN1, GFAP, LAMA4, CA1, ANKS1B, B2M, AIF1, SARAF, SYNPR, CALD1, CLIC1, SYNE2, LAMA3, JCHAIN, PCDH7, TMSB4X, FYB1, FCER1G, S100A1, PODXL, EGR1, FCGR2B, EFNB2, SOX2, LRRC4C, NETO1, NXPH1, NTNG2, CCDC85A
Column: ADVS-12-2409318-s002.xlsb-TableS7-Unnamed_10

Genes (513): ACAD9, HEPH, DPYSL4, PQBP1, FOXK1, DCAF6, RIN1, HSD17B8, MACF1, NFIX, SARNP, CDK16, MACROH2A2, RALY, BOP1, RTN4RL2, ZKSCAN3, ATP5MJ, ZSCAN18, LSM14B, NDUFB4, ARFGAP2, GSTCD, REV1, COX6B1, EEF1D, LETMD1, GTF3C1, HECTD2, CDK19, SEMA6A, GEMIN5, BAG3, WDR73, RELL1, DLG3, BRPF1, ULK3, MIA2, TPD52L1, SGSM1, DPF1, ASPSCR1, ITPA, PRICKLE2, EFNB2, RAB35, NEU3, POLR2J, CHGA, IGSF21, CBARP, HCN2, LDLR, ANK3, KIF21A, DLGAP3, CA8, KCNA6, SARAF, HSPBAP1, OTULIN, NCOA7, MED12, MAG, DSTYK, PPP1R12A, ZNF787, RABGAP1L, SLC4A4, LIN54, SMPD3, APLF, PWP2, DGUOK, GRM2, PSMD2, SNX27, SPHK2, DHX34, RNF150, SYNGR3, TMEM151A, CBX5, CAMK2B, CCDC141, DACT3, RNF123, PRMT6, GPC3, SNRNP40, KCNJ11, AGPS, AKT3, DDX18, DNM1L, ATP5IF1, LMLN, ARF3, ATP2B3, ARHGAP45, UBR4, UBL3, PSMB1, ACOT2, GABRG2, GTPBP3, STAB1, CORO1A, DDX27, NYAP1, ZFPL1, MOB1B, AP4E1, ASH2L, RAP1GAP2, TRIO, ADO, NEMF, DUSP3, PTPRJ, PJA2, BTRC, PNPLA8, CLVS2, JUND, SFPQ, RUFY3, VPS37B, MFF, YDJC, AIFM3, NRCAM, CLPTM1L, RUNDC1, CNST, DPYSL3, ATAD1, PCNP, HMGA1, IL1RAP, EPB41, STMN1, FOLH1, USF2, H3C1, MAP2, MYO18A, TPI1, ELAVL3, HARS2, LIMD1, PET100, MAPK13, FCHSD2, SF3A1, PPP1R3F, UBAC2, FMR1, LRFN5, MINK1, PPP1R1B, PPFIA1, CAMK2A, KANK3, PRELID3A, ZFAND6, ARHGEF2, YWHAB, FHOD1, PSEN1, EVI5L, GABRA1, BBOX1, VARS1, CSRP2, NEURL4, FTH1, PYGM, CWC15, GOLGA7B, HDAC4, WIPF2, CAD, KIF3A, GAS2L1, SMDT1, PKIA, RASGRF2, STK11, CAPN5, SCRN2, CADPS2, GLUL, TCEAL6, PDXDC1, ZNF830, MRPS22, TRAPPC2L, PNISR, EIF4E, AMOT, DZANK1, ARF6, TMEM51, PEX16, HCN4, PRICKLE1, SUDS3, NOS1, VAPA, KLHDC1, SPIN1, KCNIP3, CLVS1, EIF1AD, TAF6, NFIC, UBL4A, ANKDD1A, PAICS, STK32C, ATP6V1G1, ZCCHC17, GABARAP, CFAP36, BOLA1, ERCC1, ESAM, MRPS10, SRP54, ACIN1, INIP, FXYD7, PKP2, LEMD2, KPNB1, PRKAA2, ABCA7, WNK3, NFAT5, TXNL1, CACNA1B, SACM1L, CD2AP, GRB2, IMMT, HERC4, RBM15, GUCY1A2, TMX2, ACOT1, KIF3C, GATAD2B, GPRIN2, TSEN34, SMARCA2, SH3GLB2, TASP1, ODAD3, CPSF1, ELL, MATK, MTCL3, HOMER2, IGF2R, FAM184B, CAMK2D, ALG2, MED10, NDUFAF4, ARHGEF28, MACROD2, NAA38, AKR1E2, C2CD2L, ABCB9, BID, MRPL58, PDLIM1, IFT38, OTUD7B, RTCB, ACTG1, BCLAF1, TNIP1, MIDEAS, RGS7BP, L2HGDH, MAST3, GNG3, SHF, FBXO38, FBXO10, MAOB, HECA, CLPTM1, AGO1, RIC8B, FBF1, PDS5A, RPAP2, GOLGA4, HABP2, TMEM198, WDR81, HECTD1, OSBPL9, VGLL4, DOK6, KRT2, IRS2, KCNQ3, DUS3L, NDUFB9, CCDC85C, MBP, PACSIN3, DRD1, MVB12B, LMTK2, NT5DC3, NPDC1, SLC30A9, ZFYVE27, UBE2J1, AKR1B1, IWS1, PPP6C, GFRA2, GSTM2, ECSIT, TMEM237, NHSL3, MON1B, PDK2, DTNA, SRP14, LBR, SNAP25, RAB8A, MPHOSPH8, ACOT11, AGPAT1, GRIN1, KALRN, SOD2, BCL2L13, CNOT9, ANKRD34B, UBA1, KIF17, FNBP4, PUM1, LASP1, ACTR1B, EEFSEC, TTLL12, CHM, DBNL, PLEKHA6, RNF114, KSR2, GABRB2, ARL2, RYR1, SEPHS2, GPRIN3, PPP1R14C, XPNPEP3, NPTN, GCN1, NUDT19, MYH10, KIFC3, SUOX, SYNGAP1, CLASP2, ANKLE2, RPL18, DLC1, PICALM, PSEN2, MEN1, CDC37, NCK1, ACOX3, CUEDC1, NDUFA7, DPP6, KPNA6, ATP4A, FBXO3, LARS2, RAPGEFL1, CCM2, PLPPR1, ADK, MICAL2, LSR, BPTF, KLHDC2, HMGB3, MED22, EPHA6, SAFB, MICOS13, GOLGA5, NCOA6, LMAN2, AKAP7, SLC6A1, CBFB, EDF1, KRT222, CHMP4B, UPP1, PAIP1, TMPO, SLC4A1AP, PREPL, SMIM12, DOCK10, PSMD4, COL6A3, CABLES1, CENPV, LRFN3, MAPRE3, OSBPL7, PTP4A2, MRPL11, KAT2A, COL4A1, VASH1, KCND2, ARAF, MAPT, SLC47A1, ELP5, ZPR1, SLC8A3, TSC22D1, CHCHD3, NHERF1, PACSIN2, UBXN8, LYPLAL1, GNG4, NDUFS6, BRD7, NDUFB8, MFSD6, GAPDH, EEIG2, GPR162, STUM, COL1A2, GRB10, LARP1B, DMAC2, AAMP, YOD1, MAP3K2, CCDC149, SGTB, TCEAL3, HGS, ARMH4, CNTNAP3, BCL7B, HACE1, OXTR, PLEKHG1, ANO8, PLPPR2, TMEM65, LUC7L2, PPM1E, RBM8A, RAB3A, NUP153, RNF20, PSMB4, N4BP3, ARID1A, NAA20, CCDC25, NYAP2, PCNT, OGFR, NACAD, BCR, BBS4, POFUT4, MAPRE2, GFER, BTBD8, MARCKS, EIF5B, TTC9C, PLCXD2, GC, CRIP2, UBE2E3, TLN2, NHP2, ST8SIA3, RTCA, CACNB3, PPP6R2, SLC17A7, DNAJB6
Column: ADVS-12-2409318-s002.xlsb-TableS19-Tabel_S19_List_of_proteins_in_the_modules_from_WGCNA_for_bulk_proteome

Genes (550): GCSH, MAGOHB, PCMTD2, CALD1, SCN9A, LAMC3, NRDC, SLC39A7, TDRD3, ELOA, PSMA6, SNRPD2, MEGF6, STX2, TATDN2, IFT88, GABRA2, TRAF6, BAZ1B, ZNF219, ARB2A, NUDT12, DCTN1, ENTPD6, RBP1, NUCB2, EIF4B, NXPH2, LSM6, PCSK1N, HEXIM1, RPS7, ACADL, SVIL, LMTK3, DENR, ARIH2, NOTCH2, ACSF2, KLHDC9, PON2, TXNRD2, GRIK3, TMCO1, BCAS1, DHDDS, PFKFB2, DDA1, WDR45B, DNAJC1, ACAD8, RBM14, MPP7, IVNS1ABP, BRD9, SESTD1, ADGRG1, TRPM2, SRSF4, PBRM1, PPP2R5C, MECP2, REXO2, ATG16L1, MIA3, PEF1, F13B, SORD, SERPINC1, CSDE1, SRSF7, MT-CO1, LCMT1, PGM5, CSTF1, FAM50A, RB1CC1, ADRA2A, PRUNE2, FAM181B, LIMS1, CMTM5, GDAP1L1, SIL1, OGFRL1, COPZ1, ARHGEF11, RPL15, TARS2, MICALL2, CMKLR1, CBX4, RBM33, SLC39A12, SUMO3, WFS1, ZFYVE9, WSCD1, AGRN, ABLIM1, HSPA14, CAMTA1, QTRT1, DNAJC21, PAFAH1B1, TOB2, NR1D1, MT-ND4L, TNKS2, TFE3, SMARCC2, FAM174A, UBXN1, AGO3, EMC3, FNBP1L, FTSJ3, ACTR10, RPL7A, PIR, NOTCH1, NVL, EIF3I, PTK7, PARK7, AMOTL1, PIGQ, LMAN2L, FAM20B, ERLIN1, GRB7, HM13, ARID1B, SLC24A2, SUB1, MRPS11, SNX9, SLC43A2, BRD3, WDR91, NXN, PSMB2, FARP2, TMF1, VPS36, RAB5B, ZDHHC17, CP, APBA2, CLGN, COX18, TRIP10, PRCC, RIC8A, NOC2L, ELFN2, MTSS1, CEND1, POLR2H, JPH1, SDE2, ATXN1L, PRKDC, ATP6V1G2, SLC6A6, TMEM231, PPP1R9A, NDUFB5, HEG1, ZNF598, GFRA1, SREK1, UPF3B, SUMO2, SEL1L, BNIP3, RNF213, HDGF, TYK2, CARNMT1, FSD1L, PTMS, KDR, SPCS2, MEGF8, ARL6IP1, NDUFS7, CLPX, FCHO1, PUS1, CCDC124, UBAP2, CDC42EP4, ACAT2, PNPO, GUK1, PSMC4, SCG2, DUS2, ASAH2, SDHC, RABEPK, TMEM47, ATG13, TNRC6A, TSPAN7, HMGN3, SUN2, JMY, SPECC1, BCAP29, RNF169, SOWAHC, GPRASP2, ACTBL2, LRTM2, LZTS3, PALM, NUP98, ALKBH8, GRAMD1A, FRMD4A, TMEM275, RAB24, HNRNPA1, MARK2, HDGFL2, NUF2, GNG11, CNDP2, DDX51, PPM1B, HAGHL, SNX32, SRRM1, EML2, LACTB, HNRNPC, PSMD1, PAG1, FCSK, CPLX3, PHB1, RPS21, NUMA1, H1-5, COQ6, NHS, AHI1, GNG12, ETHE1, HDAC9, SENP7, CUL9, CHDH, HCFC2, QPCT, DOCK5, FA2H, EIF3L, F13A1, NUFIP2, SERBP1, GLB1, SMG6, CPLX2, TEX2, CAMK2A, GIGYF2, HNRNPL, MEX3A, ARMCX4, MRPL32, ENTPD2, CDC5L, ANKS3, APOM, PDZD2, MRPL24, CRK, RASSF2, NUP58, GPRC5C, PTMA, SMG8, HEBP1, CNIH3, CTIF, PCBP1, EHMT1, TMEM120A, GRB14, HMG20A, ECHDC2, ALYREF, OSBPL5, SH3BGRL3, PGAP4, THRAP3, PPP5C, ZFYVE28, PHKA2, EIF4A1, CAT, NRP1, KRT76, MMD2, LRCH1, EVL, LSM11, ANKRD10, SELENOO, NDUFB2, H1-1, LHPP, PPP1R8, G3BP1, NHEJ1, KRT78, UHRF2, CDS2, ZFAND5, CELF5, DDX28, FMO1, MTFP1, COPG1, DTX3, SLC7A11, SLC3A2, PIK3C2B, SLC1A2, AMBRA1, SNAP47, FSIP2, PSMB5, YWHAH, ERP44, CNBP, CSTF2, EMC2, RAD23A, PITPNC1, HDAC11, GALNT17, CDC42BPG, SNRPF, KLHDC3, ARPC5, PCDHGA12, TOX3, PRPF31, DOCK7, EXOSC6, RAPGEF6, CDC50A, OTUD5, SMG1, OSBPL8, FBLN2, HNRNPLL, DHX32, RARS2, TMEM9, FBLN1, VBP1, PGAM1, TRAF2, ATPSCKMT, MTDH, PXN, ZFP91, RAB3B, MYDGF, ITGA1, TMCC2, TOP1, NSMAF, SMARCB1, GABBR2, MAPK12, EEF1A2, NCOR2, ZNF532, PIGO, RGS19, REL, ANK2, MITD1, TOP3B, SMARCAD1, EXOSC3, CDH11, RPS14, FIP1L1, CMTM4, RSRC2, TIGAR, SRSF10, ZNFX1, SOWAHB, PDAP1, XRCC4, TMEM87A, SLC30A3, ANAPC2, GLMN, MANEAL, RPS15, YWHAZ, SF1, NF1, PIP5K1A, SLC6A15, CORO7, ZNF142, TAGLN, EPB41L2, FAM185A, ESS2, SPARCL1, ABCF3, SYNJ2, SCAF11, PCOLCE, PRRC2C, ENOX1, SMIM1, YBX1, HMCN1, HS2ST1, FBXO31, TIMP2, PCDHB14, ANAPC7, NEDD8, JPT1, LRATD2, VASN, SLC44A2, ELMO2, NEK8, MOCS1, RPL35A, HNRNPR, PRP4K, NCBP1, NHSL2, STUB1, ARHGEF12, PPP1R12B, MEPCE, POR, ANKMY2, PRRC2A, ARHGAP26, NALF1, SCYL1, DDX17, TRIR, ATP1A4, ADGRL3, CCNT2, TOR1AIP2, PLEKHA5, LRRC49, NRGN, PRKAR2A, RBM25, PCDHGC4, MBNL1, MBD1, RPL17, SMS, MTARC2, TMEM117, SEC61A1, CSTF2T, SS18L1, C1QC, ADCY7, ATG14, ERGIC3, DPP3, LANCL1, SND1, CAPNS1, DCAF5, DLGAP1, TMEM50B, TOP1MT, DRP2, CSNK1G1, CWC25, ETNPPL, NDUFA8, MEF2A, RPS24, TTC33, EIF2A, FHL2, HMGB2, NSMCE3, CLINT1, ARSA, CDKN1B, AQR, JPT2, LRP8, SYNM, NCBP2, LENG1, TPM1, OSGEP, SLC25A46, LAMTOR1, EPN2, TOR1A, AKAP11, FBXL15, ARMCX3, UNC13B, DHX38, FAIM2, NDUFAB1, MLEC, EXOC4, CCDC28B, PLP2, GNL3, BUD13, JPH3, SNRPD1, RNF214, DLG1, LIN7C, IST1, SV2A, PURB, FAM219A, RFX5, STIM2, PTPRA, DBNDD2, SIRPA, MGST3, FBLN5, GADD45GIP1, CDC40, RPL13
Column: ADVS-12-2409318-s002.xlsb-TableS19-Unnamed_1

Genes (138): CAMTA2, RBBP7, DUT, SCD5, XPO6, HSPA1A, CHN1, ACSBG1, TIMM8B, GFOD1, FBXO11, ADAR, CHID1, EFNB3, RNASEH2A, RARS1, TOMM20, FKBP1A, RPS29, LRRC58, YWHAG, RGS3, APPBP2, GOLGA7, EPN3, THOC5, TMEM126A, PJA1, RBM45, TMEM11, PBDC1, FMN1, ELOVL4, STOX2, EVI5, PRC1, CUL4A, CNOT1, MED12L, SACS, COMMD5, LRRC4B, LSM12, SYNE2, COMMD10, SLC6A9, PLRG1, NDUFV3, GBF1, CARS1, NHLRC2, CFH, RIN2, PPP1R37, PCYT2, MTHFD1L, KLHL11, SNU13, PLD1, DLGAP1, PAM16, BPNT1, SLC35D3, MT-ND4, LSM14A, SIPA1L3, HNRNPF, TIAL1, SON, ZMPSTE24, TIPRL, RPL34, IP6K1, SLC41A1, OPRM1, BTBD8, PODXL, SRA1, MTX1, CCSAP, NARS2, PRXL2B, CEP95, GNL3L, GPX1, UBP1, AHSA1, WDTC1, MAP9, CYBC1, SAMD4B, ITSN2, SHFL, TRNT1, UFC1, SLC7A5, ALDH3A2, MRPL15, UQCRC1, MARCHF5, ZNF668, KCTD13, TOMM5, RAB5A, UQCC5, NUDT21, NFKBIB, CNTN5, MTMR10, H1-0, DDR1, CUL4B, PRCP, ISLR2, MT-ND1, MFHAS1, HLCS, EIF2B1, NOP56, CCAR2, LSM2, TARS1, CHGB, GGCT, ATP5PO, VPS26A, MOB2, NHERF2, DIP2B, SEC31A, KHDRBS2, GFPT1, DPP8, GALT, PLEC, PM20D1, VPS45, AAK1
Column: ADVS-12-2409318-s002.xlsb-TableS19-Unnamed_2

Genes (250): GZF1, ACTR3, IFT57, RPS18, SEPTIN7, EBNA1BP2, EPHA4, PAK1IP1, VPS9D1, ANP32A, PGM3, NAT10, GGA1, TCF20, TRAK2, IFT172, ADGRB2, GATD3, RPL24, DNAJA2, MPDZ, TUBGCP6, LMNB2, LEPROT, UBAP2L, CCDC9, DOLPP1, PRNP, NBEA, PIK3C2A, RAB5C, KMT2A, TSGA10, MADD, YWHAQ, SMARCE1, SLC25A16, CBX3, SDF2L1, RAB8B, KDELR1, UBE2QL1, PFDN5, SRSF3, ITPR1, SPR, HNRNPA2B1, RP2, CHCHD4, PLEKHG5, SAAL1, INTS12, XPO7, NPTX1, SLC37A4, MAP6, PEX11A, XIAP, GSG1L, FAT3, COX4I1, HNRNPC, PGAM5, FKBP8, BECN1, GDI1, GABARAPL2, PEX14, TBL1X, EPB41, KCNN1, ZMYND8, ACSL6, KDM3B, ABCE1, AK1, TLK2, EEF1E1, ATP5MK, DDX24, TMPO, TECR, TENM3, SLC25A29, CTTN, CASK, ARHGEF9, ARAF, AMZ2, RPS20, PYCR3, PCDH9, KRR1, RPL32, NCOR1, KHDRBS1, EIF2S2, CORO1C, MYH10, FIS1, POM121, WDR11, ASF1A, DHX15, SKP1, SRRM3, CCDC93, SYNPR, PSMC1, KIF16B, MT3, PURA, EML5, CEP162, TACC2, LRCH2, RALGAPA1, URB2, TOMM34, CANT1, SIPA1L1, HACD3, DDX41, TTC9B, DNAH8, CACNA1A, DPF2, CHMP2B, IVD, NFKBIB, MAP4K4, BRI3BP, ERAL1, PCDH8, UBE2D3, ABLIM2, STXBP6, CCP110, SEC62, ABR, COX7C, SEH1L, ZNF512, MBD3, TPM1, DPH7, NUAK1, NAE1, UVRAG, ALDH4A1, APPL1, ABI2, DLG2, GSTZ1, RAD50, ATXN2, MYLK, PDE4D, PLD1, THRA, RLIM, HNRNPU, PIK3IP1, TAOK1, RTN4R, WNK1, NPLOC4, COX14, TENM2, NDUFB11, CMSS1, INTS9, PITPNM1, DUSP10, DNAJC16, MT-ND3, WWOX, SLAIN1, MTMR12, TAF12, KRAS, PICALM, RPLP1, PSIP1, SMAD9, CNIH2, CGN, GALE, CCT5, TRIM24, OPHN1, NPM1, COPB1, STIP1, ATP1B1, PSMD13, PAIP2, CDKN2AIP, GOLGA2, DIP2A, SSH1, ADCY2, PEAK1, KHSRP, SPECC1L, COL23A1, ID4, IDH3B, UQCRC2, COX5A, CRLF3, TOMM7, CERS1, CHKA, LYAR, APLP2, AFG2A, SYP, PRKAR1B, ITPR2, WDR82, ANKIB1, GSTO1, TUBGCP5, MGLL, BRF1, NDUFA10, PTPRU, PAF1, DHX9, PLPBP, POLR3F, IDH2, NELFE, SMARCA5, PSENEN, HTATSF1, PNMA8B, SLC6A17, CSNK1A1, COMMD7, YARS2, WIPI2, UBA2, PDZRN3, IGSF8, PAK3, DNAL1, PLCH1, CPSF3
Column: ADVS-12-2409318-s002.xlsb-TableS19-Unnamed_3

Genes (749): RAP1GDS1, PDXK, DARS2, LMTK1, KCND3, WDR17, LIN7B, RALA, RFX3, LRRC8B, ATP5F1C, BBS9, SCN4B, MRPL53, JAM2, CIAO2A, DMAP1, GPD1, CCDC51, MCTP1, DFFA, SLC25A25, IPO9, NDUFA9, NADK2, ATG7, NTNG2, SYTL5, TXNDC9, MAP3K5, MPP1, SNX25, FMNL1, EMC7, BCAS3, NRBP1, RRS1, RDH12, OGT, FBXL18, SATB1, KLHL42, BCKDHB, TP53BP1, ACSF3, DCPS, MIF, GABRA5, CHMP3, RC3H1, TRAPPC13, CREBBP, MAGT1, PRR7, CHD1L, NAPG, PFN2, VEZT, CSNK1G3, FSD1, UCKL1, CAMSAP1, NUDT10, PTPN3, RELN, PUM1, ADGRL1, PCM1, PEX6, NUMA1, NUP205, BAG4, KCNC3, STK32B, CRTAC1, HAPLN3, HDAC5, NUDCD1, FAM89B, PHC3, CAMK1D, SYAP1, NLK, DNAJC13, CELSR2, DIMT1, MRPS24, SSRP1, NFIB, WSB2, MCUB, SLMAP, FHIP1B, NAA35, TOX4, RNGTT, RUFY2, TOMM6, FIBCD1, SYNPO, USP9X, ARGLU1, PANX2, CARD19, TTC5, MT-CO2, TAB3, AMD1, PVALB, ATG12, KRT72, VPS13C, CNNM2, COMTD1, TAFA1, THYN1, SRI, FLRT3, SNX4, TUBGCP3, S1PR1, REPS2, SYT12, TXNL4A, RAPGEF5, CDC50B, KCNIP4, ISCA2, MTIF2, RPL14, SLC31A1, USP9Y, GABRA3, COQ10A, TINAGL1, SYNCRIP, SNRPB2, GALC, ANKRD29, INTS13, MAGI1, PEX19, HIRA, SLC12A5, ECHDC1, TESC, CPNE2, SEPHS1, PTCD1, TDRP, IGSF8, MRPS23, STARD5, RTN4RL1, STRADA, SLC25A19, IQSEC3, ASB7, KEAP1, ZER1, PUM3, XPO5, TERF2, MPC2, LCAT, USE1, ARMC10, HK1, ACP6, ZMIZ1, KALRN, CACNB2, KBTBD7, TRANK1, RASAL2, REEP1, FDFT1, WRAP53, GID8, MAGI2, GLRX, GPR107, IPO11, HTRA2, RPGR, OCIAD2, SYNE1, PCCB, CAB39, EXOC5, NT5C, CCDC28A, BICRAL, METTL1, AGAP3, ARFRP1, GRIN2A, UBQLN1, POMT1, ITPR3, VPS52, PCDH9, BPHL, ANKHD1, MAP6D1, NCEH1, PRDX5, SNTB1, TIMM13, TRPC7, FBXL20, GTF3C4, KIF1B, RAB3IP, STRIP1, ANGEL2, STARD7, PRPF38B, SCN1B, PPP1R12C, CIC, SPEN, STK16, ERCC4, GABRA4, TIMM17B, SAMM50, DCAKD, SNRPB, SLC25A11, DNAJC19, KBTBD3, KIFBP, SNRPC, RIT2, PPIP5K1, HKDC1, LDHB, SUGT1, RTN1, IL1RAPL1, SLC7A14, CD47, DPP9, PHLPP2, PAXBP1, PCF11, NUP160, SAMD8, UXT, IPO13, ADCK5, CUL2, RHOT1, HPRT1, KCNA2, RGS6, ZMYM2, FOXP1, RPL36, ARHGEF18, SAR1A, CADPS2, EXOSC10, DGKQ, RIC1, MIX23, RPS6KC1, MRPS34, SLC5A7, WDR5, PPME1, ZC3H15, MGAT1, TANC1, ELAVL1, PPP1R14A, MAPRE1, CARS2, PHB2, DYNC1H1, SBF2, PRRT3, CYB5R4, DDX42, MCF2L, AGFG2, NDUFB6, KYAT3, AP1B1, DDX59, FAM151B, MON1A, DLAT, KIF3B, TBCC, RANBP10, FARS2, CSPG4, CDH8, HDAC6, GMDS, MRPL46, EXOSC7, DENND11, SYT2, DCHS1, COMMD8, SRCAP, CUTA, CA10, MAU2, RPP38, CCDC85A, RECQL, ZGPAT, MCMBP, PRSS23, GNG10, MCC, CNRIP1, CPSF6, MED23, ATG2A, NFX1, CBS, VAMP2, TOR1B, TBCK, UMPS, AP3S2, TBC1D9, INPP4B, EOGT, VAC14, RPS8, MTHFD2L, MAP2K7, GRM4, MPC1, CUL1, TBC1D22B, CAMKK1, ANXA11, LZTR1, PFDN6, CBL, SCFD2, BRAP, DCAF1, GLRB, KTN1, C2CD5, ENO2, GALK2, MDN1, DAGLA, COPS3, GTPBP1, BTAF1, CCT8, FSCN1, ACP1, TIMM10B, CYB5R1, ENOPH1, PRMT1, RASSF5, STK39, COPS5, TTC39B, ROBO2, GFOD2, ADARB1, TMX4, DLST, OS9, PRPF6, METTL17, IGSF9B, SCLT1, MAOB, VWA5B1, PDE4B, CCT6A, SGF29, RPSA, PTPRG, GPATCH11, CSE1L, MRPS18A, ARMC9, SMG7, PDP1, ENDOG, RAB40C, EIF4EBP2, PPP1R13B, PNO1, WDR33, APC2, MOXD1, GRID2, PITPNA, THEM6, CEMIP2, PRDM16, GMPPA, OLA1, DNAJB1, RNF25, CPD, SRCIN1, GGT7, CPT1C, EML4, SHC3, RAB11A, KDM2A, FAIM, HNRNPK, NDUFB1, POLRMT, GET4, LPCAT4, WDR43, STRAP, MRPL21, MATN1, RASGRF1, SPG7, ERC1, CHERP, TBC1D8, PDCD6IP, RMDN1, TKFC, ELAVL4, MYEF2, TRMT10C, CAMK1G, POGZ, CALCOCO1, CUL5, CHUK, GTPBP4, GNAI1, ZNF800, NDUFS8, PRKAG2, PATL1, USP4, GNAQ, DTNB, CNTN4, GPX3, FIG4, CACNB4, CFAP54, TIMM22, VPS50, TOE1, WDR26, MEA1, COQ8B, RCAN2, FAM162A, PLCD3, RGS12, TCERG1, ROBO1, SH3GLB2, ARFGEF1, PPP4C, NSUN6, POLR3B, PHF5A, FGF12, VDAC2, TTBK1, KCNJ12, NOL4, CADPS, ATXN2, TRIM2, XKR6, RRP1, CNNM1, BMI1, DPH2, TUBA4A, RIMS1, AKAP8L, TUBA1C, RPL22L1, AP3M1, PSMF1, CDC42EP1, TIMM23, ATPAF1, CDC42, TMEM43, PRKAR1A, MYO16, POLR2E, VLDLR, OSBPL6, MEAK7, UBE2V2, APBB2, HIP1, EIF3E, STAU1, TOR1AIP2, URM1, SART1, IPO4, TDRKH, SRRT, GNPNAT1, DHX16, MRPS16, DTYMK, RASA1, SVIP, PPIG, SCAPER, ANK3, EIPR1, RANBP1, TSLIG3C, EP400, PPP2CA, NACC2, TAOK2, PUSL1, SLC25A15, XPOT, OCRL, MSRA, TCP1, COG6, MRPL16, FAM241A, WDR36, HNRNPUL2, H6PD, MAEA, MKLN1, HEATR5A, TOM1L2, PEX26, CCDC85B, MRPL52, KCNC1, EIF1, PDCD4, PSMD9, AZI2, MRTFA, EMD, WRNIP1, MDH2, CD82, SF3B1, CDK7, OTUB2, YME1L1, MRPS31, WDCP, NUP54, TRAFD1, SLC25A33, KLHL13, MRPL4, PLXNA2, GSTM5, TUBB3, BNIP3L, BBS5, NSD3, RICTOR, PUS7, ABCB8, PNKP, AKT1S1, ABCB10, LURAP1, ERO1A, TIMMDC1, SUMF2, NELFA, DCTN2, CHAMP1, PTPN2, PDHX, NTSR2, DYNC1LI2, GPC4, SCO2, AMPD2, TUBA1A, ZNG1A, ZFTRAF1, SPIRE1, RAPGEF1, NIT1, USP5, MCCC1, UQCRQ, MAST2, MICU3, MAPRE3, MAP1S, RAB27A, PPM1L, FKBP4, EIF2B5, NOP2, FLRT1, KLHDC4, AURKA, FKBP2, SLC24A2, OGA, MSH3, VAT1L, CTNNBL1, OXR1, NUTF2, MIMS1, NFASC, MRPL27, PGK2, SECISBP2L, MZT1, INTS5, RBM42, NAV3, LSM5, HNRNPDL, C1orf35, TUBG2, NLGN2, MRPL55, AHDC1, PISD, CORO1C, TIPE1, OTUD6B, TBK1, RELCH, PDCL, NAV1, CORO2B, PPAT, RRN3, LRRC10B, TIMM29, NOVA1, TUBB, DAG1, SYT7, VGF, RAB3GAP2, UBXN2A, WARS2, POLR1C, ERBB4, SHISA4, DNAJB2, MRPL22, KIT, NUP43, ANK1, HCN3, MAD2L1BP, MDP1, DDX19B, PRMT9, RANBP3, WDSUB1, CRYZ, CCT7, FXN, MLYCD, PIGT, PRPF8, CDK18, BCL2L1, POLB, CDC42EP2, DPYS, ZRANB2, HSPD1, RUVBL2, ZNF148, PRKCG, LIMK1, PHOSPHO2, CAPZB, RBBP6, SLC27A1, CWF19L1, EXOG, EXOC1, HTR2A, DEPTOR, RMDN3, STN1, MYRIP, MAP4K2, SIRAL2, CCDC184, LURAP1L, KCNQ5, NCALD, ETFDH, SMIM20, CMPK1, EIF3G, ACYP1, HECTD3, AP1S1, TPBG, NME1, ST13, TENM1, ELMOD1, EPB41L3, INSYN2A, ABHD4, RABGEF1, MSL3, DNAJC6, GCLC, TRIM33, IGHMBP2, GNL1, WDR12, FRMPD3, MAPK8IP2, MOB4, CPNE4, TTC28, FGF1, ATXN2L, CHTOP, DLG1
Column: ADVS-12-2409318-s002.xlsb-TableS19-Unnamed_4

Genes (256): ZMYM3, MTMR7, SRPRB, EPB41L1, ARHGAP1, HDHD5, MOG, GARS1, PTPRM, ATP23, DERL1, CDK13, STK25, IQCB1, PTDSS1, PTGES3, SCAMP4, LONP1, ARPIN, YTHDC1, SNX12, MON2, SLC35B4, SLC35A4, SCAF8, NUBP2, VPS51, KLHL22, OSBPL9, NARS1, CTDSPL2, SLC7A3, STRN3, DNAJC7, PTPN23, GPC6, INF2, NUDT2, PTDSS2, SMARCA1, PCID2, TAX1BP1, ABCF2, UNC5B, PRAG1, MMS19, SLC41A3, DNMT1, NLE1, GRWD1, MAP7, YTHDF3, MOGS, CRELD1, DCTN5, SRM, PPP2R2A, SLC25A14, PKP4, XPR1, CHD8, ATP7A, TTYH3, ZFAND1, SMC1A, P4HA1, ST3GAL3, VPS53, UBE2E2, PSMG2, WIPF3, OPA3, RAB11FIP4, SH3YL1, TRAPPC14, GOLGB1, AGAP3, HDAC2, SGK2, BZW1, NOSIP, TUT7, ADCY3, TSC2, TBC1D15, AKT1, MATN4, ANO10, SORBS3, SARS2, TRAF7, RABGGTA, CDKL4, SYT3, TLCD4, DHCR7, LRATD1, IARS1, INA, INTS1, ANXA6, MEMO1, RFESD, LPGAT1, SLC16A3, CETN1, MGST1, CAPN2, FAM222B, HSP90AB1, GPCPD1, PRRT1, MYO18A, ARHGEF4, RPF2, SLC2A4, LAMP5, DYNLT3, DDRGK1, ATG2B, RPS23, PGM1, ASNS, RAB39A, ADPGK, GTF3C5, RIOK3, PSMB6, PANK1, XPO4, SLC12A2, POGLUT1, PCIF1, RHOT1, RPRD1B, H3-3A, MSTO1, DAAM2, DEK, DDB1, LMBR1, NISCH, H2AZ2, LYST, TMEM8B, CHMP7, TRMT2A, TTL, ALKBH7, PIK3CA, BPGM, RNMT, PCMTD1, ALG11, NOL9, SIK3, NXT2, CTNND2, ADCYAP1, ACAN, MAPT, ECPAS, CEPT1, DIS3L2, LARGE1, SLC44A1, ANKRD28, TPMT, PSMA7, PSPH, UQCC2, HSPE1, FSTL5, COPS8, PDE4B, NAB2, KCNA1, CACNA1C, CLASP2, RALYL, SNX14, NDUFA6, DUSP23, SLC18A2, FBXO28, TXLNA, ELOB, RHOG, CLN8, SCN8A, CHORDC1, PES1, PSMD11, DNAJB14, MTMR11, TSC1, NIPSNAP3B, LRBA, POLD1, ADPRS, ARL2BP, TFAM, TSPYL5, CCDC22, TNFAIP3, MTMR2, SLC25A3, NQO2, RRP12, MAST1, SOS2, ABRACL, PPP1R7, MED27, RILPL1, ELP4, GGA3, PPP2R2B, GET3, MCEE, NMRAL1, DMTN, NAP1L5, USP30, UBE2O, RRM2B, DDX25, CACNA1I, AKR1A1, DMXL1, PPID, PGAP1, PELP1, XYLB, DTD2, KCNJ4, DLGAP1, FAM91A1, ELP3, PHLDA3, TRPC4AP, SEC63, UNC5A, HBS1L, TUBB4A, TMPPE, DCXR, CACYBP, MRPL44, DST, ABCB6, UBC, HIBADH, CLDN10, GLTP, HMBS
Column: ADVS-12-2409318-s002.xlsb-TableS19-Unnamed_5

Genes (307): FAM81A, ASAP1, DLD, AMIGO1, ABCA13, GPAT3, CCDC177, ILF3, UBTD2, COL2A1, AKAP6, SIRT5, ARPC3, CDK5, EPN2, STXBP2, MAN1A2, KHDRBS3, DYNC1H1, PKNOX1, KBTBD11, LAMB2, RHBDD3, USP15, FAM184A, BOK, TIMM10, PSPC1, NTRK3, RAB27B, SYT1, SMUG1, NMNAT3, CACNG8, SV2B, CAMSAP3, CHD4, SHE, TOMM40L, TRABD, CDV3, ANKFY1, LDHA, MFN2, FIBP, CEP170, NDUFS3, SLITRK3, ACSS1, DSTN, HECTD4, PDHA1, APOO, FEN1, KCNT1, SCG5, THUMPD1, GOT2, FBXO42, WARS1, NUP85, WDR48, CNR1, PTPRD, SGTA, SUCLG1, TBC1D7, THOC7, MACF1, CNOT4, AK4, ASPH, CACNA1E, CLCC1, PRPSAP2, CLIP2, TSFM, AP4M1, ACSL1, CR1L, DIAPH2, CISD1, FNBP1, RPAP1, EMB, ELOC, ATP11B, CYCS, DPYSL2, SDHD, SCRN3, CHRM4, UQCRB, GTF2I, CNTLN, BABAM1, TUSC1, SUPT5H, OSBPL10, PDCD6, TMEM219, HINT2, PEX3, GDPD1, DHRS7B, TCEA1, MAPK9, BLTP3A, EXOSC4, WDR18, HNRNPAB, NDUFA3, NFU1, MDGA1, TRPV2, LINGO1, DNAJB8, MAP1A, SH3TC2, OSBP, KLHDC7A, ATRX, CX3CL1, NOP58, ARID3B, RPN1, EMC1, USP31, CDC42BPB, TSPYL4, SPTB, MED15, SLC25A4, SLC25A12, CUL3, SCN2A, ACVR1C, ITPKA, ACO2, PFDN1, PRMT7, CACUL1, FGD5, ASTN1, SORCS3, MAP1LC3B, PTP4A1, SEC24B, RHOB, DIABLO, TNRC6B, SMYD5, MT-ND2, ARRB2, NAPEPLD, PALM2AKAP2, CDK14, DCPH1, WDFY3, ITPRID2, BAALC, STK24, KLC1, BRCC3, LETM1, BTBD9, PPP1R9B, SUCLA2, LGI1, PRPH, B9D2, SRGAP1, FLOT2, PSMD5, SENP8, NAA80, MAOA, PLD2, UTP25, SLC4A4, PLXNA1, MDGA2, DGKI, SLC8A1, PEX1, RAPGEF4, FAM120B, ANK2, LRRC47, PYCR1, UBE2F, GAD1, IKBKB, CAMKK2, PSME4, METTL13, CYFIP1, ADAM23, ADCY9, GPI, NIPSNAP2, ALDH18A1, CPPED1, MAP1B, OMG, CACNG3, SPTBN1, BRINP1, EEIG1, MRPL57, APOOL, PLPP6, PHOSPHO1, SLITRK5, MAGEE2, SET, SIN3B, ANKRD34A, UBA3, MT-ATP8, ATP5F1B, ATP6V1H, BTBD10, OPA1, XPNPEP1, KCNT2, PRORP, STAMBPL1, TACC1, CHP1, MAPK8IP3, TBPL1, LRRTM3, SIKE1, FPGT, INPP4A, BEGAIN, MCU, NUP93, SNRNP200, PIAS1, FAM171A2, KIFAP3, UBE2Q2, KCTD10, UQCR10, DYRK1B, FAM234B, NT5C2, TUBA8, LTA4H, PHACTR1, MPHOSPH10, POLG2, PAFAH1B3, TTC39C, NDUFS2, CKAP5, RNF170, NKRF, GATD1, YARS1, CMIP, TOMM70, PRKAB1, DIRAS2, MRTFB, SMARCD1, ARF4, PTPA, RAB12, GHITM, SEC24C, OGDHL, RGS20, AFDN, EI24, GCC2, ATP11C, ATP2B2, MEIS2, ELMOD2, RAE1, BPIFA3, SETD1A, LRRTM2, NUDT5, TIMM9, MT-CYB, PTBP2, SOWAHA, SEMA7A, RALGAPB, CCNK, ATXN1, SCN2B, CADPS, PCDH1, PTPRZ1, CISD2, DYRK1A, POLR2M, LRP11, NPTX2, SLC25A31, ADAM11, NFS1
Column: ADVS-12-2409318-s002.xlsb-TableS19-Unnamed_6

Genes (303): CLCN5, MAN2A2, PARD3, COA3, LARP1, DERA, BLVRA, NMI, ATP6AP2, OPALIN, SSBP3, CIAO3, PBXIP1, TRIM3, COQ4, PLEKHM2, HTATIP2, STAT2, NEDD4, MINDY1, LGI2, FGGY, CMAS, NDN, ATP8A1, NAGA, DHX35, PSMA1, COG7, PLCL1, ADGRE5, LGI3, SLC22A17, SMC3, ANKS1A, SMAD7, TARDBP, APPL2, CNTNAP1, CCDC91, RPS25, ELMO1, PHKA1, PAFAH2, HYI, RAD23B, ARSG, CCDC92, PLS3, SELENOS, FRMPD1, CMC1, LZIC, CA14, FUCA1, ANLN, TBL2, TRIM36, PTPRN2, IGBP1, PLP1, DYM, GGT5, TBC1D4, RNASE4, CRYZL1, NOP14, UBR5, MRAS, EPS8L2, AOX1, RPS13, PPT1, CYB5D2, MBP, GNA12, UPF2, MFGE8, AP4B1, TPST1, ARHGAP23, GPD2, SEMA4F, CRHBP, FRYL, RETREG1, HOMER3, IDS, RSL1D1, APIP, CSNK2A1, ARHGEF10, SPHK1, MAPK1, HSP90AA1, TPD52, FBXW9, GPAA1, CLUH, MECR, LLGL1, PLPP3, POLR2K, PRAF2, FBXO2, HAPLN4, RPS19, SERAC1, STAM2, THADA, WDFY1, ACACA, MANBA, GPHRA, ROCK1, HSPBP1, VAMP1, CDK5RAP3, CROCC2, FBXL4, ACBD5, USP54, CDK12, B4GALT6, CTNNBIP1, AP1S2, G3BP2, CYP51A1, SOX10, PECR, COTL1, OSGEP, FUOM, GNAS, KIF5A, COG4, SLC61A1, SCLY, TPPP3, GSTP1, GSPT1, UGT8, KIAA0319, SNAPIN, AIP, EIF6, LMNA, MRPL28, BRAT1, HEXD, B3GAT3, MERTK, RIPOR2, TBC1D9B, GORASP1, ARAP2, PARP1, STEAP3, LARP4B, DECR2, RGL1, MCCC2, COMMD2, GLOD4, RAB26, PHGDH, FBXO44, FBXO21, HIBCH, SH3GL3, CDR2L, CERS2, SH3PXD2A, NUDCD2, PRKCSH, KXD1, TUBB1, KIRREL3, AKAP8, LIPA, ATG4C, VKORC1L1, LBH, EIF2B2, FBXO4, ACADVL, SLC35F1, PALM3, PET117, ACBD6, STAMBP, PYGL, EIF2B3, UBQLN2, POFUT1, LRRN2, RABL3, PPP1R11, GSR, GANAB, DCLK2, CREG2, STX16, CD151, VAMP3, COMMD3, PDE8B, GANC, SUCLG2, PDGFRA, MAN1B1, MYD88, IGFBP2, RPIA, MYO1D, ASIC2, SLC7A1, BLOC1S4, GSS, NR2C2AP, TSLIG1, ERICH5, NUDT3, TRAPPC3, ALG5, MYL4, TSPAN15, APAF1, VTI1B, OCIAD1, ABCG4, MINPP1, RNF14, C1QBP, TLE4, BCAT2, GABPA, GCA, RNF34, LIMCH1, C2CD5, PML, CCDC134, ABTB3, RAB21, ATP8A2, PIGG, PLEKHB1, FUBP3, DNAJC24, SLC5A3, UFD1, TOMM40, RCC1, HSD17B11, CDC123, HEATR5B, PKM, INPPL1, HAPLN1, TMEM178A, GPT, RAB31, CD99L2, KANK2, AAGAB, SORL1, DNAJC3, PHKB, SBSPON, MESD, RANBP6, TFRC, DUSP15, DDX20, ANXA2, HAPLN2, ACCS, CHAC2, CAPN1, BCAT1, TBC1D22A, ASB6, TWNK, ATP13A2, FAH, RPS28, SEC23IP, TOR2A, DOCK3, SSU72, YPEL5, DCAF8, RAB7A, JAKMIP1, PIGN, VCAN, SEZ6, BAD, CSAD, CTPS2, ASPNAT, CPE
Column: ADVS-12-2409318-s002.xlsb-TableS19-Unnamed_7

Genes (179): REEP6, TNPO1, MIPEP, CRKL, EHD4, TTC23L, GGT1, PPIL2, ACE2, CASD1, PID1, PPP1R3D, ADRM1, AAAS, INTS6, TPRKB, AMN1, PPP4R3A, NEK7, ARL3, GPS1, NR2F1, RAP1GAP2, ARVCF, GOSR1, SURF4, MTMR9, SLC33A2, TXNRD1, KLHL9, DHPS, PABPC1, EMC4, CRYL1, CTDSPL, SLC12A4, KCTD3, NAGK, SNTB2, NTPCR, FASTKD2, PACS2, THEM4, FAM13A, SLC7A6OS, NEK3, POLDIP2, TMSB10, FAU, ACOX1, NDRG4, ARL1, SNTA1, LSM3, UFM1, SORBS1, UTP15, BRIX1, PHAX, PKN1, UBE3B, ULK1, ABHD17C, MAGED1, COX7A2L, SHOC2, PRELP, DENND10, HGH1, BLTP1, STX5, TMEM138, PARS2, RRAS, BNIP1, NUDCD3, CASQ2, LRRC8D, DLG5, GNL2, AHCYL1, ZFYVE26, KCNK1, CDC73, MAPK14, NEK1, AP5Z1, YRDC, SSR1, MAP6, TBC1D17, IFT140, MRPL35, CCSER2, FAXC, CLEC16A, ARHGEF7, ARL6IP5, YIPF4, MTA2, RABIF, PIK3R4, FXR1, SF3A2, BCAN, SPG11, ATRN, ARHGEF3, EXOC7, VPS26C, ACOT13, SMN1, APBA3, UFSP2, UBE2R2, BBS1, FES, BCAS2, MRPS28, SURF1, CYP46A1, ENGASE, FHL1, MAFG, WDR77, ATG101, SAMD4A, AK2, SNRNP27, GNA15, SLC6A8, BIRC6, BUD31, ICMT, ICA1L, R3HDM1, PLAA, ANKRD17, PCBP3, FCGRT, AGAP1, EEPD1, FYCO1, CDC23, CDK11B, SSH2, RRP9, ACYP2, INPP5E, SRP9, OSTC, SHH, RBM12, RAB1A, PRDX2, DNAJC15, RMND1, SART3, SIK2, PHIP, PRPF39, SLC4A8, UBAP1, NUP50, DAZAP1, SNX18, BCCIP, TECPR2, GJB6, UBA6, AMACR, ESYT1, NUDT9, RAB11B, STK3, RRM1, BZW2, MAVS, UTRN
Column: ADVS-12-2409318-s002.xlsb-TableS19-Unnamed_8

Genes (133): ALDH9A1, NDFIP2, EPS15, MRE11, HOOK3, TBL3, ADI1, UBR2, POLR3E, TNFRSF21, ERMP1, ETFB, ARHGAP17, PGRMC2, LARS1, TAF15, TSPAN14, PIK3C3, PFAS, KIF23, ALDH16A1, CYSTM1, EIF3M, PHYHIPL, TXNDC17, CAPRIN1, NUCLEOLIN, RBM17, ARHGDIA, CYP20A1, SCRN1, UQCC3, ADCYAP1R1, B4GAT1, KIF1A, COMMD4, NDRG1, ZC3H11A, PPIL4, PELO, UBE2M, LZTFL1, ELOF1, APBA1, PCYOX1L, TMX1, PTPN13, MICALL1, TYW5, REEP5, PWWP3A, LAMTOR3, SF3B4, NMT1, DPY19L1, TSLIG3A, RGS7, CDC42BPA, ACSL4, ACSBG2, DHRS4, PRMT3, SPAG7, AARS1, NDRG3, HEPACAM, PSME3IP1, NONO, SELENOF, RARA, RPL6, CALR, STXBP3, PPP2R5D, CD9, PPA1, DIS3, MANF, SLC25A44, GTPBP6, BLMH, PLLP, ZW10, RAB4B, FAHD2A, DAPK1, PCDHA12, AACS, MTA1, STX4, CMTM6, SPRED2, VPS35, RFTN1, PARN, SRSF5, ASS1, DENND4B, RPS6, RACK1, RPL8, AKR1B10, BROX, RRAGB, PHKG1, PPM1G, BYSL, MYO1B, ATP2B3, ARMCX2, LMAN1, ARRB1, ABCA5, ETF1, NOS1AP, RPS9, HS6ST1, TBCA, BBS7, RPL4, ADCK1, ARHGAP31, MBOAT2, IRAK3, PSMD3, HMGCR, RNF11, HMOX2, TRIM35, EFTUD2, EIF2AK4, THUMPD3, MATR3
Column: ADVS-12-2409318-s002.xlsb-TableS19-Unnamed_9

Paper: PMC12120748 (part 1 of 10)
